Paper: PMC6938197
Source: Rummagene, which extracts columns of genes from supplementary tables. Genes are given as human symbols even where the study used another organism, and not in the table's order.

Column: dddt-13-4413.nxml--Formula_Code
Caption: potential, and encapsulation efficiency of the prepared SUT-loaded transferosomes were measured and represented in **Table 3**  Vesicle Size, Poly-Dispersity Index (PDI), and Elasticity (D), Zeta Potential and Percent Entrapment Efficiency of SUT-Loaded TransferosomesF1F2F3F4F5F6F7F8F9F10F11F12F13F14F15F16
Genes (10): ATP5PF, F10, F11, F12, F2, F3, F5, F7, F8, F9

Column: dddt-13-4413.nxml--Plain_Gel_Code
Genes (5): BAG6, C6orf47, CLIC1, GPANK1, PRB3
